Paper: PMC11515118
Source: Rummagene, which extracts columns of genes from supplementary tables. Genes are given as human symbols even where the study used another organism, and not in the table's order.

Column: 12935_2024_Article_3528.nxml-Table_2-Modification
Genes (12): ALKBH3 COX6B2 ENO1 FLT4 MCM5 NUDT4 PIK3R2 QSOX1 TRPM7 VEGFA YAP1 YBX1
